Source: Rummagene, which extracts columns of genes from supplementary tables. Genes are given as human symbols even where the study used another organism, and not in the table's order.

Genes (11): KDM5D, ZFX, ZFY, EIF1AY, KDM5C, RPS4Y2, KDM6A, PRKX, RPS4Y1, RPS4X, UTY
Column: 1471-2199-11-33-S1.XLS-Expression_human_tissues-Expression_patterns_of_X_Y_isoforms_in_human_tissues
Caption: We analysed the expression patterns of 20 different transcripts in a panel of **1**  Additional file 1Primers used in the expression studies  Click here for file

Genes (5): ZFY, RPS4Y1, RPS4Y2, ZFX, RPS4X
Column: 1471-2199-11-33-S1.XLS-qPCR-Quantitative_real_time_PCR_SybrGreen
Caption: We analysed the expression patterns of 20 different transcripts in a panel of **1**  Additional file 1Primers used in the expression studies  Click here for file

Paper: PMC2884166
